Paper: PMC6557091
Gene lists read by software from the paper's tables and supplementary files (Rummagene). Names were converted to human gene symbols, whatever the organism studied; row order is not kept.

Column: NRR-14-1481.nxml--Signal
Caption: **Table 1**  Passive and active immunomodulatory cues are detectable following traumatic brain injury (TBI)Examples of passively released cuesATPGlutamateHMGB1PotassiumExamples of actively released cuesTNFIL-1βIL-6MCP1SP
Genes (6): HMGB1, ATP8A2, CCL2, TFF2, IL6, TNF
